Paper: PMC11312538
Gene lists read by software from the paper's tables and supplementary files (Rummagene). Names were converted to human gene symbols, whatever the organism studied; row order is not kept.

Column: NIHPP2024.07.30.605867v1-supplement-1.pdf-0-Unnamed_0
Genes (13): BIN1, BRD4, CBL, CLCN6, EGR1, EP400, FGFR3, INPP4A, MAP2K1, MAP3K1, SMG1, SUZ12, TOR1A
